Gene lists read by software from the paper's tables and supplementary files (Rummagene). Names were converted to human gene symbols, whatever the organism studied; row order is not kept.

Genes (8): GAPDH CCL2 CCL4 CCL3 CCL8 CXCL8 CXCL2 IL6
Column: jcmm0016-1274.nxml--Gene
Caption: GAPDH as previously described [35]. The human and murine primers used are listed in **Table 1**  Sequences of primers for real-time PCRGAPDHIL-1βIL-6CXCL8CCL2IL-1αIL-1RATNF-αCCL3CCL4CCL8CXCL2

Paper: PMC3823080
